Source: Rummagene, which extracts columns of genes from supplementary tables. Genes are given as human symbols even where the study used another organism, and not in the table's order.

Genes (11): AR, CYBB, IFNGR1, IFNGR2, IL12B, IL12RB1, IRF8, ISG15, SPPL2A, STAT1, TYK2
Column: v1.xml-Table_1-Gene

Paper: PMC6438774
